Paper: PMC12470167
Gene lists read by software from the paper's tables and supplementary files (Rummagene). Names were converted to human gene symbols, whatever the organism studied; row order is not kept.

Column: genes-16-01085.nxml-Table_2-Gene
Genes (8): CD14 HLA-DQA1 HLA-DRB1 IL23R LY96 NUDT15 TLR4 TNFRSF1B
